Paper: PMC12898129
Gene lists read by software from the paper's tables and supplementary files (Rummagene). Names were converted to human gene symbols, whatever the organism studied; row order is not kept.

Column: ijms-27-01473.nxml-Table_1-Abbreviation
Genes (5): LRP1, VEGFA, IL6, TLR4, MMRN1
